Paper: PMC6978518
Source: Rummagene, which extracts columns of genes from supplementary tables. Genes are given as human symbols even where the study used another organism, and not in the table's order.

Column: 41467_2019_14079_MOESM4_ESM.xlsx-Somatic-VEP_SYMBOL
Caption: associated with overgrowth and neoplasia observed in more than 10% of reads (Supplementary Data **3**)  Dataset 3
Genes (91): CLTCL1, DDB2, EPS15, CTCF, POLQ, KAT6B, LEF1, CDK12, PER1, TRIM24, KMT2D, CIC, CHEK2, NPM1, WRN, BLM, BCL10, DNM2, FANCF, CIITA, POLD1, BCOR, UBR5, DDX10, HOXA11, RAD51B, SH2B3, RNF43, TBL1XR1, LRP1B, ARID2, PTPRC, ASXL1, FUS, BCORL1, TP53, FANCC, BUB1B, MED12, PAX5, TET2, EP300, ERCC2, BRIP1, FHIT, SDHAF2, NBN, FAT4, NTRK1, ZFHX3, MEN1, SMAD2, ARID1B, PTPN13, LZTR1, JAK2, ACVR2A, FAT1, NF1, FLCN, U2AF1, SLC34A2, WT1, POLE, HNF1A, MSH2, BTK, CBL, RPL22, MSH6, TPM3, KMT2C, KNL1, RAD21, POT1, CAMTA1, ERCC5, PHOX2B, FANCG, ATR, BRCA1, ATM, NRAS, BRCA2, FANCA, TBX3, DNMT3A, BARD1, SMARCA4, LRIG3, CDKN1B

Column: 41467_2019_14079_MOESM2_ESM.xlsx-Variants-Symbol
Caption: substantial revision of clinical interpretation of genetic variation thought to drive disease in some cases**1**  Dataset 1
Genes (16): MYL3, RYR1, RYR2, TNNI3, SCN5A, NF2, PMS2, KCNH2, DSG2, DSP, MSH2, MSH6, MYH11, MYBPC3, APOB, BRCA2

Column: 41467_2019_Article_14079.nxml--Gene
Caption: Genetics (ACMG) guidelines18. Forty pathogenic or likely pathogenic heterozygous small variants were identified, with **2**  Counts of clinically significant small variation in the MGRB for all genes in the ACMG SF 2.0 setBRCA213NF2DSG2RYR2MYBPC3APOBKCNH2MYH11RYR1
Genes (9): RYR2, RYR1, DSG2, NF2, MYBPC3, BRCA2, MYH11, APOB, KCNH2
